Source: Rummagene, which extracts columns of genes from supplementary tables. Genes are given as human symbols even where the study used another organism, and not in the table's order.

Genes (16): CCL2, CCL5, CXCL10, CXCL9, IL10, IL13, IL15, IL17A, IL2, IL3, IL4, IL5, IL6, IL7, IL9, VEGFA
Column: fphys-11-568718.nxml--Factor
Caption: IL-7, IL-12p40, and MIP-1α, and a downregulation in EGF in the MMP-2 deficient patients (**Table 1**)  Comparison of analyses of circulating cytokine levels in human and murine MMP-2 deficiencyEotaxinG-CSFGM-CSFIFNyIL-1aIL-1BIL-2IL-3IL-4IL-5IL-6IL-7IL-9IL-10IL-12p40IL-12p70IL-13IL-15IL-17IP-10MCP-1M-CSFMIGMIP-1aMIP-1BRANTESTNFaVEGF

Paper: PMC7546215
